Paper: PMC7674755
Gene lists read by software from the paper's tables and supplementary files (Rummagene). Names were converted to human gene symbols, whatever the organism studied; row order is not kept.

Column: s-table_1_rraa069.xlsx-primer_1-Unnamed_2
Caption: Click here for additional data file
Genes (7): APOBEC3A APOBEC3B APOBEC3C APOBEC3D APOBEC3F APOBEC3G APOBEC3H
